Paper: PMC7893180
Source: Rummagene, which extracts columns of genes from supplementary tables. Genes are given as human symbols even where the study used another organism, and not in the table's order.

Column: 41467_2021_21207_MOESM4_ESM.xlsx-SupplementaryTableS2-Gene_Symbol
Caption: The structure of the datasets and analyses are depicted in Supplementary Fig. S**1**  Supplementary Data 1
Genes (119): RAB15, ART1, PROCA1, GABBR2, PHEX, TLR4, EHBP1L1, RNF213, COL24A1, GCH1, KYNU, CASQ1, CETP, TTN, JARID2, STMN1, ABCC12, CPN2, FREM2, TUBB, CACNG4, HHATL, KIF19, WIF1, PLCZ1, MTUS2, FLOT1, FLVCR2, CCR3, BIN1, TDRD12, P2RY14, MCF2, FNBP1L, RP1, SLC17A3, ARRDC1, TNFRSF10A, HNF4A, KSR2, ANGPTL7, GPR63, GRAMD1B, NTRK1, MLF1, C8G, RGS7, NXPH1, NPPC, SOX4, FASLG, DYSF, GPR39, PTPRG, PRF1, BMX, NFYA, DPEP3, CUL7, VAMP5, SLIT1, CDC5L, KLC4, CAMK2B, CTAGE1, SFMBT2, CCR5, JPH3, TRIM22, AGBL4, PIK3R6, ME3, CTCFL, UTS2, ANK1, AIM2, AGXT, CLIC5, KLHDC8A, GFRA1, TRNAU1AP, LAG3, LGI4, EEF1A2, SPAG6, ERGIC2, TFF2, KCNT1, LRRC31, WDR49, MFSD6L, HEPACAM, ACOT1, ZNF697, GBP5, DOCK3, CENPQ, HTR3B, SLC29A1, RPL7L1, SLCO5A1, RBBP4, TMCC3, PARP11, PLA2G2D, ALK, ZIM2, KNDC1, TAS2R60, F7, OR5AK2, GLDC, DMAP1, SOCS1, ZNF560, SIGLEC12, OR52K1, KRTAP19-6, OCIAD2
